Paper: PMC7316992
Source: Rummagene, which extracts columns of genes from supplementary tables. Genes are given as human symbols even where the study used another organism, and not in the table's order.

Column: Table_7.XLSX-Suppl_Table_7-Unnamed_10; Table_7.XLSX-Suppl_Table_7-Unnamed_14
Caption: human orthologs, with > 1 salmon gene mapping to the same HGNC gene identifier (**Supplementary Table 7**)  Click here for additional data file
Genes (232): ABCA12, ABCA4, ACOD1, ACTA1, ADAD1, ADGRL4, ADM, ALDH1A2, ALOXE3, ANG, ANGPTL7, ANKUB1, APCDD1, AQP1, ART4, ART5, ASIC2, ASTE1, ASTL, AVPR1A, B3GNT2, BATF3, BCHE, BDKRB2, BHLHA15, BMP10, BSN, C1QL2, C1QL4, C1QTNF3, CACNA1B, CAMK2B, CAMSAP3, CASKIN2, CASP14, CBX7, CCL4L1, CCN1, CD200, CDO1, CEBPB, CHAD, CHRNA2, CHRNA7, CHST6, CLCN2, CLEC4E, CLEC4M, COL28A1, COL6A2, COL6A6, COX6B1, COX7A2, COXFA4L3, CPA1, CTRL, CTSG, CTSL, CTSV, CXCL10, CXCL9, CXCR1, CYP27A1, DNAJA4, DPEP1, DPT, DUSP4, ECEL1, ECM1, ECM2, EEF2, ELAVL4, ENDOD1, EPB41, EPYC, ERMAP, F10, FAIM2, FAM91A1, FASN, FAT1, FETUB, FGD1, FGFBP1, FJX1, FPR1, G0S2, GABRD, GABRP, GAL3ST1, GALR1, GBP1, GBP5, GDPD2, GJB4, GJB5, GJE1, GPD2, GPX2, GREB1, GRTP1, GUCY2C, GZMA, GZMK, H1-3, HBA1, HBB, HBE1, HEBP2, HLA-DPA1, HMGN3, HNRNPA1, HSD11B2, HSD3B1, IER2, IFI44, IGSF9B, IL17F, INPPL1, ISM2, JARID2, KANK4, KIF13A, KLF2, KLHL33, KRT16, KRT18, KRT8, LDB3, LGALS2, LGALS4, LONRF2, LTA, MAL, MAP2K1, MAPK8, MB, MBL2, MEFV, MFRP, MMP13, MOK, MSMB, MUC2, MUC5AC, MUC5B, MYBPC3, MYH7, MYRIP, NANS, NCF2, NEURL3, NOS2, NSD1, NTRK2, OLFM4, OPN3, OSBPL3, OXGR1, P2RX5, P2RY12, P2RY6, PCDH10, PDE4B, PDIA2, PHYHD1, PIEZO2, PIGR, PLB1, PRF1, PRSS27, PRSS8, PSAP, PTH2R, PTPRZ1, RAB32, RAB38, RBP1, REG1B, RGL1, RNF152, SAMD10, SATB1, SCIN, SCN2A, SCN4B, SDHB, SDS, SEMA7A, SH2D1A, SIGLEC1, SLA2, SLC16A3, SLC5A12, SLC5A5, SLC5A7, SLC6A1, SOCS1, SOCS3, SON, SP7, ST18, STRBP, SUSD3, SYNE1, TDRD7, TECTA, TGM2, TGM5, TGM6, TMEM161B, TNFRSF1B, TNFRSF6B, TNFSF14, TPSB2, TRHR, TRIM39, TSC22D3, TTLL6, TUBB2A, TXNRD1, UMOD, UNC13B, URGCP, VCAN, VEGFA, VWA7, WDFY3, ZAN, ZG16, ZIC3, ZNF365

Column: Table_6.xlsx-Suppl_Table_6-Unnamed_10
Caption: pseudogenes and 58 non-coding RNAs (Table 5, for the list of common DEGs see **Supplementary Table 6**)  Click here for additional data file
Genes (239): ABCA12, ABCA4, ACOD1, ACTA1, ADAD1, ADGRL4, ADM, ALDH1A2, ALOXE3, ANG, ANGPTL7, ANKUB1, APCDD1, AQP1, ART4, ART5, ASIC2, ASTE1, ASTL, AVPR1A, B3GNT2, BATF3, BCHE, BDKRB2, BHLHA15, BMP10, BSN, C1QL2, C1QL4, C1QTNF3, CACNA1B, CAMK2B, CAMSAP3, CASKIN2, CASP14, CBX7, CCL4L1, CCN1, CD200, CDO1, CEBPB, CHAD, CHRNA2, CHRNA7, CHST6, CLCN2, CLEC4C, CLEC4E, CLEC4M, COL28A1, COL6A2, COL6A6, COX6B1, COX7A2, COXFA4L3, CPA1, CTRL, CTSG, CTSL, CTSV, CXCL10, CXCL9, CXCR1, CYP27A1, DNAJA4, DPEP1, DPT, DUSP4, ECEL1, ECM1, ECM2, EEF2, ELAVL4, ENDOD1, EPB41, EPYC, ERMAP, F10, FAIM2, FAM91A1, FASN, FAT1, FETUB, FGD1, FGFBP1, FJX1, FPR1, G0S2, GABRD, GABRP, GAL3ST1, GALR1, GBP1, GBP5, GBP7, GDPD2, GJB4, GJB5, GJE1, GNAS, GPD2, GPX2, GREB1, GRTP1, GUCY2C, GZMA, GZMK, H1-3, HBA1, HBB, HBE1, HEBP2, HLA-DPA1, HMGN3, HNRNPA1, HSD11B2, HSD3B1, IER2, IFI44, IGLL5, IGSF9B, IL17F, INPPL1, ISM2, JARID2, KANK4, KIF13A, KLF2, KLHL33, KRT16, KRT18, KRT8, LDB3, LGALS2, LGALS4, LONRF2, LTA, MAL, MAP2K1, MAPK8, MB, MBL2, MEFV, MFRP, MMP13, MOK, MSMB, MUC2, MUC5AC, MUC5B, MYBPC3, MYH7, MYRIP, NANS, NCF2, NEURL3, NOS2, NSD1, NTRK2, OLFM4, OPN3, OSBPL3, OXGR1, P2RX5, P2RY12, P2RY6, PCDH10, PDE4B, PDIA2, PHYHD1, PIEZO2, PIGR, PLB1, PRF1, PRSS27, PRSS8, PSAP, PTH2R, PTPRZ1, RAB32, RAB38, RBP1, REG1B, RGL1, RNF152, SAMD10, SATB1, SCIN, SCN2A, SCN4B, SDHB, SDS, SEMA7A, SH2D1A, SIGLEC1, SLA2, SLC16A3, SLC5A12, SLC5A5, SLC5A7, SLC6A1, SOCS1, SOCS3, SON, SP7, ST18, STRBP, SUSD3, SYNE1, TDRD7, TECTA, TGM2, TGM5, TGM6, TMEM161B, TNFRSF1B, TNFRSF6B, TNFSF14, TNIK, TPSB2, TRHR, TRIM39, TRMT2B, TSC22D3, TTLL6, TUBB2A, TXNRD1, UBB, UMOD, UNC13B, URGCP, VCAN, VEGFA, VWA7, WDFY3, ZAN, ZG16, ZIC3, ZNF365

Column: fgene-11-00610.nxml--Unnamed_4
Caption: vs low histopathology (site C). The list of these top genes is presented in **Table 6**  Top genes altered in Atlantic salmon gills with moderate histopathology (sites A and B) vs low histopathology (site C), based on FDR < 0.01 and absolute Log2 FC > 2SymbolANGCTRLGPX2REG1BCXCL9RNF152C1QTNF3C1QL4CPA1NOS2CLEC4EZG16HLA-DPA1NTRK2ASTLPDIA2CDO1LTARBP1TRHRMYH7P2RY12MMP13ACOD1C1QL2NANSCHRNA7SDHBSCN4BHSD11B2GABRDGUCY2COPN3STRBPAPCDD1GRTP1MSLNL
Genes (36): ACOD1, ANG, APCDD1, ASTL, C1QL2, C1QL4, C1QTNF3, CDO1, CHRNA7, CLEC4E, CPA1, CTRL, CXCL9, GABRD, GPX2, GRTP1, GUCY2C, HLA-DPA1, HSD11B2, LTA, MMP13, MYH7, NANS, NOS2, NTRK2, OPN3, P2RY12, PDIA2, RBP1, REG1B, RNF152, SCN4B, SDHB, STRBP, TRHR, ZG16
